Paper: PMC11400959
Source: Rummagene, which extracts columns of genes from supplementary tables. Genes are given as human symbols even where the study used another organism, and not in the table's order.

Column: main.nxml-Table_2-Gene
Genes (10): CEACAM8, FCGR1A, IL18, LCN2, LTF, MAPK14, MMP8, MMP9, PGLYRP1, S100A12
